Paper: PMC6562728
Source: Rummagene, which extracts columns of genes from supplementary tables. Genes are given as human symbols even where the study used another organism, and not in the table's order.

Column: cells-08-00510.nxml--TRIM
Caption: Many TRIMs regulating the cell cycle are involved in different types of cancer (**Table 1**)  TRIMs’ roles in cancer. TRIM family members that control cell cycle progression have different role in controlling cancer development and progressionTRIM2TRIM3TRIM8TRIM11TRIM14TRIM15TRIM16TRIM23TRIM24TRIM25TRIM26TRIM27TRIM28TRIM29TRIM31TRIM32TRIM36TRIM37TRIM44TRIM45TRIM47TRIM50TRIM52TRIM58TRIM59TRIM62TRIM65TRIM66TRIM68TRIM71
Genes (30): TRIM11 TRIM14 TRIM15 TRIM16 TRIM2 TRIM23 TRIM24 TRIM25 TRIM26 TRIM27 TRIM28 TRIM29 TRIM3 TRIM31 TRIM32 TRIM36 TRIM37 TRIM44 TRIM45 TRIM47 TRIM50 TRIM52 TRIM58 TRIM59 TRIM62 TRIM65 TRIM66 TRIM68 TRIM71 TRIM8
